Paper: PMC12090435
Source: Rummagene, which extracts columns of genes from supplementary tables. Genes are given as human symbols even where the study used another organism, and not in the table's order.

Column: 12885_2025_14306_MOESM1_ESM.xlsx-Lipid_metabolism-related_gene-Table_S1_Lipid_metabolism-related_gene_set
Genes (785): SMPD3, ARF1, ACSM3, ASAH1, THRSP, PPM1L, ALOX5, PTGIS, ADH6, CPNE7, CYP8B1, PITPNM2, CYP2D6, ALOX15, DHCR24, MBTPS1, CPT1A, CYP7B1, OSBPL1A, SLC10A2, CERK, SACM1L, ACSM6, PLEKHA3, HACD2, HMGCS2, AHR, ENPP6, HEXA, ACOX1, LYPLA1, HSD3B7, MBOAT1, PLPP1, ANGPTL4, PCYT1A, PIK3C2A, PIK3R2, OSBPL6, STS, CYP4B1, MIGA1, HSD11B2, TIPE1, MTMR4, OSBPL8, RAB14, CARM1, PCCB, ESRRA, GSTM4, ABHD5, TBXAS1, LTC4S, CERS4, PPARD, HSD17B14, TRIB3, PRXL2B, ADH5, LPIN1, GPAT2, DGKE, ACAT1, AKR1C4, SLC27A5, THRAP3, DHCR7, HSD17B11, ENPP7, INSIG1, ACER3, ABHD4, EPHX2, SRD5A2, CPT1B, SLC25A20, HSD17B1, CYP2E1, CSNK2A2, PIP5K1A, ACOT4, TPTE, ALPI, RAB4A, LPCAT1, AMACR, SELENOI, CYP1B1, DBI, CSNK1G2, PCYT2, HSD17B3, PRKAG2, MBOAT7, SPTLC1, NFYA, CGA, VAPA, TECRL, ESYT1, PLBD1, GDE1, ARSI, PLA2G12B, DECR2, CSNK2A1, OSBPL3, FAR2, NEU2, PRKACA, PPARGC1B, LPCAT4, TPTE2, PI4K2B, MED27, AKR1A1, SLC44A1, ADPRM, SGPL1, PI4KA, TMEM86B, HMGCR, NCOR1, MMUT, PON1, PCTP, MED8, ABCC3, ESYT3, PLA2G4C, PIK3R1, SLC25A17, PTGDS, ACOX3, ARF3, SIN3A, ACER2, NCOA1, PLA2G2D, DGAT2L6, LPIN2, ELOVL5, MSMO1, ACSL3, CPT1C, UGCG, PIP4K2C, PIK3C2B, PRKD3, PLEKHA5, EBP, PRKAA2, PTEN, PLA2G1B, DGKA, BMX, CERS1, HADH, DPEP1, GPAT4, SRD5A3, MCAT, CYP1A1, MTMR6, MED11, SLC51A, ACHE, PISD, DDHD1, OSBP, CPNE1, CPNE6, PLEKHA6, INPP4B, PTGES2, ALDH7A1, OXCT2, PIKFYVE, NRF1, PLA2G6, ACP6, TAFAZZIN, CYP27B1, SULT2A1, SPTSSB, GLA, ACSS3, ACSBG1, GGT5, ACER1, MED17, BCHE, DEGS1, ACOT7, CHPT1, SUMO2, ARSA, ECI1, GPCPD1, STARD3, LCLAT1, CERS6, ME1, PLA2G4F, ACOT8, MED30, MTMR12, TBL1X, PLPP3, CUBN, PRKACB, HMGCLL1, ACOXL, PRKAB2, ACAA2, PLA2G4A, PPP1CB, ALOX5AP, MECR, OSBPL9, PIAS4, RXRB, PLD6, CYP19A1, HSD17B13, MMAA, CREBBP, ALDH3A2, SGPP1, GPX4, CDK19, SUMF2, CTSA, PTGS2, LHB, ARSH, ETNPPL, SEC24A, HSD17B12, MED22, NR1H2, GRHL1, GGT1, ARSK, SIN3B, CD36, FITM2, LPCAT3, GPAM, SLC25A1, HADHB, GC, OXCT1, ALDH2, ETNK2, PLEKHA1, GK2, MED13, PNPLA8, PI4K2A, MED13L, DGKZ, ACAD11, HAO2, MID1IP1, SRD5A1, PLAAT3, CERS2, SYNJ2, PTGES, HDAC3, PLD4, MOGAT2, SPTSSA, TKFC, ARNT2, KPNB1, HSD17B2, CYP11B2, IDI2, MED15, SPTLC3, MTMR7, NFYB, GLYCTK, TIPE2, PCCA, APOA2, HSD11B1, CYP4F3, MIGA2, PIP4P1, SLCO1B1, FAM120B, ARSG, CROT, PLPP2, ACBD4, FABP7, SYNJ1, ACSL5, ABCB11, INPP5D, MCEE, SMPD1, ORMDL2, ESYT2, GBA2, PIK3CB, ACADL, TGS1, ACBD7, OSBPL5, GDPD3, CYP2J2, ALDH1B1, HILPDA, ORMDL3, PTGR2, EP300, CBR4, GLIPR1, PLA2G2E, VDR, FABP12, PNLIPRP1, ACADM, PPP1CA, MED6, DPEP3, FABP5, CYP27A1, GBA1, PLB1, PLAAT4, GPS2, HPGDS, SLC44A2, FDPS, UGT8, ADH4, NR1H3, FITM1, SC5D, TSPOAP1, CYP2C19, PITPNM1, CYP51A1, FABP2, PLIN2, MED18, NPAS2, ACOT2, HSD3B2, MTM1, HACD3, PITPNM3, SREBF2, GPX1, ACBD5, CHKA, CHD9, TNFRSF21, MED31, CYP39A1, PIK3R6, HSD17B8, PLA2G2A, PEMT, LSS, SEC24D, ARSB, PLD2, ACADS, GLB1L, INPP4A, BDH2, BAAT, SLC27A3, LIPH, GPD1L, PIK3C2G, PTDSS1, DGKB, MTMR1, INPP5J, BDH1, STARD10, ACSL1, B4GALT6, PLA2G4B, AGPAT3, SGMS1, RXRA, SREBF1, ELOVL7, RAN, LIPF, ACAD10, CYP46A1, MTMR10, CERS5, PPP1CC, MTF1, LBR, PNLIPRP2, SLC44A4, INPP5F, ABCA1, PIK3CA, CYP1A2, ALAS1, GK3, PIK3R4, FADS1, CDS1, CYP17A1, GPX2, INSIG2, PNPLA6, ELOVL6, ACOX2, CYP4F22, AWAT1, HELZ2, RGL1, ARNT, PTGS1, CDIPT, PTPN13, ARV1, DGAT1, OSBPL7, CYP3A4, PLEKHA2, AGT, PNLIP, GNPAT, ADH1B, ACOT1, SMPD4, HADHA, HSD17B7, CBR1, SLC44A5, OSBPL10, ACOT6, AWAT2, ETNK1, GPD1, NFYC, ALB, GLTP, FABP3, CLOCK, POMC, PLAAT5, PHOSPHO1, AKR1B15, CDS2, PNPLA2, MBTPS2, NCOR2, HACD1, MBOAT2, AKR1C1, SGPP2, SPHK2, ECHS1, NDUFAB1, HACL1, PPT2, ACACB, PRKACG, MTMR14, FABP1, MED12, INPP5E, ABCC1, CYP21A2, SAMD8, FAR1, SLC27A2, LPIN3, GALC, CHAT, ORMDL1, PRKD2, MED25, VAC14, PIP4K2A, ALOXE3, PLIN3, GLB1, FDX2, PLA2G2C, FASN, INPP5K, MED26, LIPE, LIPI, FAAH, STARD3NL, PECR, THEM5, SPHK1, RAB5A, LIPG, LGMN, TM7SF2, PIP5K1B, RUFY1, SEC23A, GAL3ST1, SLCO1A2, ACADVL, PTDSS2, CYP4A11, CERS3, MGLL, CYP11A1, B3GALNT1, OCRL, ACADSB, PIK3CG, PLA1A, AKR1D1, CPT2, PTGR1, ACLY, TNFAIP8, ACSF2, CYP2C9, SCP2, PLA2G2F, ACSL6, CIDEC, DHRS7B, PSAP, TSPO, CIDEA, HTD2, MED28, ACOT11, SPNS2, TECR, MED14, PIP4K2B, THEM4, CHKB, FABP9, ARSJ, GK, HMGCS1, GM2A, OSBPL2, PLAAT1, ARSL, HEXB, GCDH, NCOA3, PTGES3, FDXR, PLEKHA8, SCD, SMPD2, SCAP, CYP2U1, PLPP6, MOGAT1, ACAT2, CPTP, TIPE3, PIK3C3, MVD, ACOT9, PLA2G3, LTA4H, SPTLC2, FAAH2, NEU3, PLEKHA4, AGPS, CEPT1, CYP11B1, ABHD3, DGKQ, ACSF3, ALOX12B, CRLS1, AGPAT2, LPL, PRKD1, STARD4, AGPAT4, MVK, IDI1, UBE2I, PEX11A, NCOA2, MED7, GDPD5, ALDH3B2, APOA1, MFSD2A, DPEP2, MED24, GDPD1, PLA2G4D, SAR1B, NUDT19, SUMF1, SLC27A1, AGPAT5, G0S2, SGMS2, PPARA, SLC10A1, ALDH3B1, LCAT, MAPKAPK2, HSD17B4, PLA2R1, ACOT12, LPCAT2, ALDH9A1, MED4, NR1D1, UGT1A9, LPGAT1, AGK, PIK3CD, PLA2G4E, DGKG, MTMR2, STARD5, MTMR8, CERT1, CYP4A22, PPARGC1A, ANKRD1, NCOA6, AKR1C3, CPNE3, ELOVL2, NR1H4, PCYT1B, CYP4F8, JMJD7-PLA2G4B, MED23, ECI2, ELOVL1, SBF1, CYP4F2, PIK3R5, MED29, ACSBG2, DECR1, PNPLA5, PNPLA4, ACBD6, CCNC, HMGCL, CYP4F11, TIAM2, PON3, FIG4, SEC24B, SMARCD3, ADH1A, PPT1, CYP2C8, LRP2, CH25H, PMVK, SLC44A3, TXNRD1, B4GALNT1, PLA2G15, NSDHL, ACACA, ARSD, GPAT3, HSD3B1, FADS2, CEL, AHRR, ARSF, PHYH, ADH7, CYP2R1, MTMR3, FABP4, MED9, PTPMT1, SQLE, AKR1B1, OLAH, INPPL1, SEC24C, CYP7A1, PLA2G5, AGMO, ABCB4, DGAT2, MED10, KDSR, MED19, PON2, AGPAT1, PLD3, PNPLA3, CYP24A1, EHHADH, CRAT, SLC22A5, GPD2, NEU1, PI4KB, ACOT13, FA2H, SLC51B, SLCO1B3, AKR1C2, TBL1XR1, STARD6, CAV1, SBF2, FDFT1, MOGAT3, MED20, AACS, ACSL4, ADH1C, NEU4, ALOX15B, PIK3R3, ELOVL4, DGKD, RORA, FABP6, DDHD2, FHL2, PNPLA7, ELOVL3, LIPC, SCD5, PGS1, MORC2, BMAL1, MLYCD, DGKI, MED1, ASAH2, SP1, LYPLA2, PITPNB, DGKH, ACAA1, CDK8, MED21, STAR, PLD1, STARD7, VAPB, MED16, PIP5K1C, ALOX12, PLA2G12A, HPGD, PLIN1, PLA2G10, HACD4, SERPINA6, APOA5, PLAAT2, PPARG, DEGS2, GGPS1, ABCD1, NUDT7, MTMR9, FDX1, CSNK2B

Column: 12885_2025_14306_MOESM4_ESM.xlsx-Sheet1-Table_S4_Immune_checkpoint_genes_set
Genes (69): ICOS, CD47, HLA-DMA, CEACAM1, HLA-DRB1, CD40LG, TNFSF18, CD28, CD274, CD80, KIR2DL4, KIR3DL1, HLA-A, BTN2A1, PVR, HLA-C, TNFSF14, HLA-B, KIR2DL3, TNFRSF9, BTNL3, LAG3, HLA-DPB1, PDCD1LG2, CD86, HLA-G, ICOSLG, TIGIT, KIR2DS4, BTN2A2, CD209, CD40, HLA-E, HAVCR2, CD276, TDO2, HLA-DRA, CD70, KIR2DL1, IDO1, SIRPA, KIR3DL3, PDCD1, HLA-DQB1, HLA-DQA1, ADORA2A, CD27, HLA-DOA, VSIR, HLA-F, TNFRSF18, LGALS9, BTN3A1, TNFRSF14, HLA-DMB, CTLA4, TNFRSF4, HLA-DRB5, HLA-DPA1, BTNL9, HLA-DOB, CD160, VTCN1, TNFSF9, KIR3DL2, CD96, BTLA, CD226, TNFSF4

Column: 12885_2025_14306_MOESM5_ESM.xlsx-Table_S5_Differentially_express-Table_S5_Differentially_expressed_genes_between_low-_and_high-risk_group_xls
Genes (399): MELK, UAP1L1, PFKFB3, FOXQ1, PEG10, CCNE1, PIP4P2, ARHGEF2, BICC1, PKMYT1, PKIB, GNMT, SLC39A4, SPP2, GPD1L, AURKB, ELF4, KIF18B, ASPM, SPP1, IGSF23, TM6SF2, CA5A, SPRED1, LIMK1, ENTPD2, ACSM2A, BACE2, SPINT2, BBOX1, RTL6, CENPA, TMEM44, BHLHA15, ETV5, CHAF1B, NUF2, SPHK1, LHFPL2, DDX11, GLIS2, MAD2L1, MMP9, FAM241B, EFNA3, RRM2, PAQR5, SPRING1, GINS1, TEAD2, ARID3C, KIF20A, SOX4, ITGA3, TOP6BL, STC2, NPAS2, NRSN2, ELOVL7, CD109, EXO1, KIF11, CTHRC1, CYP17A1, TRIP13, STK26, ECT2, RASEF, FAM111B, PLK1, MSC, HMMR, LPAR2, ESPL1, ABCA8, FNDC5, SEL1L3, WDR54, THRSP, PRR7, CLCF1, CDK1, LPCAT1, WDR72, IL4I1, PYCR1, GLYATL1, MAPK8IP2, CARMIL1, AVPR1A, GAL3ST1, UBE2C, ETV4, ASPDH, SINHCAF, KLF5, ADAM17, FMNL2, PLXNA3, GCGR, POU2AF3, CDCA8, BPIFB2, SCRN1, CFHR4, SPATS2, ZNF292, HAMP, SUSD4, SLC28A1, TC2N, RTP3, CYP2B6, EPCAM, HGFAC, G6PD, ITGB4, MEIS2, PTK7, TPX2, DLG5, HJURP, MTCL2, ASF1B, KIFC1, NCEH1, ETNPPL, ZNF468, SULF1, RHPN1, SLC12A2, PFN2, AQP8, PTTG1, NEK2, PAPLN, SLC1A5, PKM, ORC1, PRKAA2, DSCC1, HID1, TMEM82, DDR1, SH3BP1, TEDC2, IKBKE, LPA, KRT19, PFKP, TOP2A, KIF2C, PSRC1, AFP, SLC39A10, CLDN4, TACC3, LOX, OIP5, FANCE, CDKN3, IYD, ARHGAP11A, PGAP4, SLC7A7, HSD17B13, NSD2, MOGAT2, MFSD2A, MMP7, GLYAT, CYP11A1, SFN, SULT1C2, SPATC1L, CENPO, MTMR2, TMC6, MMP11, EZH2, PFKFB1, NEURL3, CDC6, CHEK1, CDC25C, BUB1B, LECT2, ABCC1, GBA3, LRRC1, PAGE4, NDC80, BIRC5, CA9, TMEM156, SFI1, DPT, COXFA4L3, CLIP2, SLC27A5, MTHFD1L, SAA2-SAA4, MKI67, CYP3A4, DSG2, KCTD17, BMAL2, SLC51A, TMEM65, C12orf75, SPINT1, ALOX5, ANKS6, CXCL1, IL27, DBN1, PLAUR, AP1M2, POLA1, FANCI, NXPH4, RAD51AP1, POSTN, SPC25, PCLAF, DBF4, FGD6, TMEM51, CYP1A2, MFAP3L, SOX9, WDR76, PLPP2, GFRA1, ADH4, ADRA2C, TROAP, TTC36, PHF19, ZIC2, CXCL8, CHML, GLOD5, FCN3, TMEM201, CFHR3, ABCB11, ANLN, GSTM1, LYPD1, DUSP9, ALDH3B1, TLCD3A, HOMER3, CEP55, ACADL, CYP2A6, SLC6A8, B3GNT3, CCNB2, TGFBR3L, CHST11, ADM2, CCNB1, CLGN, ARID3A, SMARCD3, PDE7A, CDCA7L, FXYD2, FLVCR1, SDS, SLC16A3, TMEM132A, CCNF, SLC38A1, PRC1, ZG16, PLGLB2, SLC1A2, TCP10L, SRD5A2, EPS8L3, TOR4A, GPD2, NT5DC2, ASRGL1, DLGAP5, NCAPH, C7, IQGAP3, SLC10A1, SPINDOC, SLC41A1, DKK1, CDT1, TRAIP, RDH16, PRR11, ASPHD1, ZBTB12, TAT, LCAT, BICDL1, USH1C, RAB3D, ACKR2, DEPDC1B, SOCS7, CDCA3, SKA3, PLXNA1, IGF2BP2, GNAZ, CA14, BTNL9, UBXN10, GLS, LPCAT4, KIF4A, OPN1SW, PTGES, RNF157, NTS, DNASE1L3, NCAPG2, IGSF3, PDE9A, SLC6A13, CXCL6, PODXL2, APOF, S100P, SLC25A47, GYS2, BUB1, CDC7, HILPDA, PAQR4, CYP2A7, TMED3, SLC2A1, CYP8B1, SKA1, INCENP, RACGAP1, GTSE1, FABP4, FAM107A, SMC4, H2AC25, CENPM, TESC, EHF, UPP2, NCAPG, AGXT2, SLC36A1, NFE2L3, STK39, MAPK13, CENPH, CYP7A1, DTL, GBP7, PLBD1, DCDC2, SPDYC, ZBTB16, IMPDH1, BAIAP2L2, FOXM1, SPDL1, CDC45, YEATS2, MYBL2, MSI1, HNF1B, HAO2, UROC1, AKR1D1, TRNP1, SLC29A4, CDC20, PCK1, NR1I2, FAAP24, CENPF, CERCAM, ANXA10, CDCA5, ITGAM, NCS1, ASNS, MT1M, NAT2, SLC22A1, PBK, SUSD1

Column: 12885_2025_14306_MOESM6_ESM.xlsx-Table_S6_Hub_gene_between_low--Table_S6_Hub_genes_between_low-_and_high-risk_group
Genes (147): RACGAP1, MKI67, ABCB11, NR1I2, NDC80, IL4I1, DLGAP5, HJURP, CYP1A2, DSCC1, CYP8B1, POLA1, CYP7A1, GTSE1, KIF2C, AGXT2, CYP17A1, ENTPD2, CDKN3, PLXNA1, KIF20A, TROAP, ORC1, CDC45, CDC6, ITGAM, PBK, TOP2A, ECT2, PLPP2, H2AC25, KRT19, PLK1, BUB1B, KIF4A, KIF18B, PCLAF, SFN, PLXNA3, CENPH, HGFAC, PCK1, SPC25, MELK, CCNB2, PFKP, CDCA5, ASF1B, DTL, ANLN, NEK2, UPP2, CHEK1, LPCAT1, ITGB4, MYBL2, SKA1, CENPA, SLC10A1, PKM, GINS1, DBF4, AURKB, SLC12A2, CDCA8, STK39, RRM2, PKMYT1, CDT1, CCNE1, SPHK1, CYP3A4, PRC1, BIRC5, LPCAT4, FOXM1, FAAP24, ASPM, TPX2, SKA3, CCNB1, HAO2, EPCAM, CENPM, UBE2C, CDC20, FANCI, CHAF1B, ITGA3, PFKFB1, CYP11A1, NCAPH, NUF2, HMMR, BUB1, SPINT1, CEP55, CDK1, NAT2, CENPO, MAD2L1, ESPL1, SPDL1, KIF11, TRIP13, NCAPG2, SPP1, TACC3, NCAPG, ALOX5, LCAT, GNMT, ARHGAP11A, SOX4, SRD5A2, PLAUR, CDC25C, AKR1D1, MMP9, FANCE, SMC4, LIMK1, CENPF, LPA, CDC7, PHF19, MMP7, LPAR2, INCENP, CYP2A6, GSTM1, CXCL8, PTTG1, PFKFB3, CCNF, CDCA3, OIP5, KIFC1, EXO1, ASNS, G6PD, NPAS2, ASRGL1, CYP2B6, EZH2, RAD51AP1, SMARCD3
